Paper: PMC4537037
Source: Rummagene, which extracts columns of genes from supplementary tables. Genes are given as human symbols even where the study used another organism, and not in the table's order.

Column: oncotarget-06-13607-s002.xlsx-工作表1-Unnamed_2
Caption: nodes of some signaling pathways, including Ras/MAPK, VEGF, NF-κB and Wnt/β-catenin signaling (presented in **Supplementary Table S19**)
Genes (335): ABCA1, ABCB1, ABCB4, ABCC6, ABCG8, ADH1A, ADORA1, AFP, AGER, AGT, AICDA, ALOX12, AMACR, AMH, ANGPT1, APOBEC2, APOC3, APOD, APOE, AQP4, AR, ARFRP1, ART1, ASPH, ASS1, ATP1A2, B2M, BACE1, BCL2, BCL2A1, BCL2L1, BCL2L11, BCL3, BDKRB1, BDNF, BLNK, BMI1, BMP2, BMP4, BNIP3, BRCA2, BTK, C4BPA, CALCB, CASP4, CCL1, CCL17, CCL19, CCL2, CCL20, CCL22, CCL23, CCL28, CCL4, CCL5, CCN1, CCND1, CCR5, CCR7, CD209, CD274, CD38, CD3G, CD40, CD40LG, CD44, CD48, CD80, CD83, CD86, CDK1, CDKN1A, CDKN1B, CDKN2A, CDX1, CEBPD, CFB, CFLAR, CHI3L1, CIDEA, COL1A2, CR2, CREB3, CSF1, CSF2, CSF3, CTSB, CTSL, CTSV, CXCL1, CXCL10, CXCL3, CXCL5, CXCL8, CXCL9, CYP19A1, CYP27B1, CYP7B1, DIO2, DMP1, DMTF1, DNASE1L2, DNMT1, EBI3, EDN1, EGFR, EGR1, ELF3, ENG, EPHA1, EPO, ERVW-1, ESR1, ETS1, EZR, F8, FABP4, FABP6, FAS, FASLG, FCER2, FCGRT, FGF8, FN1, FOS, FOSL1, FOSL2, FSTL3, FTH1, G6PC1, GADD45B, GATA3, GBP1, GCLC, GCLM, GJA1, GNAI2, GNRH2, GRM2, GSTP1, GZMB, HAMP, HAS1, HBE1, HBEGF, HBZ, HLA-B, HLA-G, HMGN1, HMOX1, HSD11B2, HSP90AA1, IER3, IFNB1, IFNG, IGFBP2, IL10, IL11, IL12A, IL12B, IL13, IL17A, IL17B, IL17C, IL17D, IL17F, IL1A, IL2, IL23A, IL27, IL2RA, IL4, IL5, IL6, IL9, INHBA, IRF1, IRF2, IRF4, IRF7, JUNB, KCNK5, KCNN2, KISS1, KITLG, KLK3, KRT15, KRT3, KRT5, KRT6B, LAMB2, LBP, LCN2, LEF1, LGALS3, LIPG, LTA, LTB, LYZ, MADCAM1, MBP, MDK, MMP1, MMP3, MMP9, MT-CO2, MT2A, MTHFR, MUC2, MYB, MYC, MYLK, MYOZ1, NCAM1, NCAM2, NLRP2, NOD2, NOS1, NOX1, NPY1R, NQO1, NR3C1, NR4A2, NRG1, NTS, OLR1, OPN1SW, OPRD1, OPRM1, OXTR, PAFAH2, PDGFB, PDYN, PENK, PGLYRP1, PGR, PIGF, PIK3CA, PIM1, PLAU, PLAUR, PLCD1, PLK3, POMC, PPARGC1B, PRDM1, PRF1, PRKACA, PRKCD, PRL, PSMB9, PSME1, PSME2, PTAFR, PTEN, PTGDS, PTGS2, PTHLH, PTPN1, PTX3, PYCARD, RACK1, RAG1, RAG2, RBBP4, S100A4, S100A6, SAT1, SCNN1A, SDC4, SELE, SELENOS, SELP, SENP2, SERPINA1, SERPINA3, SERPINB1, SERPINE1, SERPINE2, SH3BGRL, SKP2, SLC11A2, SLC16A1, SLC3A2, SLC6A6, SNAI1, SOD1, SOD2, SOX9, SPI1, SPP1, ST6GAL1, ST8SIA1, STAT5A, TACR1, TAP1, TAPBP, TCF4, TERT, TFEC, TFF3, TGFB1, TGM1, TGM2, TH, TICAM1, TIMP1, TLR2, TLR9, TNC, TNF, TNFAIP3, TNFRSF4, TNFRSF9, TNFSF10, TNFSF13B, TNFSF15, TNIP1, TNIP3, TP53, TPM3, TRAF1, TRAF2, TREM1, TRPC1, TWIST1, TWIST2, UPK1B, UPP1, VCAM1, VEGFA, VIM, WT1, XIAP, YY1
